Paper: PMC6326381
Gene lists read by software from the paper's tables and supplementary files (Rummagene). Names were converted to human gene symbols, whatever the organism studied; row order is not kept.

Column: v1.xml-Table_2-Unnamed_0
Genes (17): A2ML1, BRAF, HRAS, KRAS, MAP2K1, MAP2K2, MRAS, NRAS, PPP1CB, PTPN11, RAF1, RASA1, RASA2, RIT1, RRAS, SHOC2, SOS1
